Gene lists read by software from the paper's tables and supplementary files (Rummagene). Names were converted to human gene symbols, whatever the organism studied; row order is not kept.

Genes (5): C6 C5 C4A C3 C2
Column: pgaf210_supplementary_data.pdf-9-Unnamed_0

Paper: PMC12501848
